Source: Rummagene, which extracts columns of genes from supplementary tables. Genes are given as human symbols even where the study used another organism, and not in the table's order.

Genes (61): CASP9, CDK4, XRCC5, BAG3, BCLAF1, BNIP3, ERCC3, BIRC2, ATM, FADD, LIG4, RIPK2, CASP7, CASP5, CASP2, BNIP2, CASP8, PRDX1, SIRT2, RAD51, BIRC6, RAD52, CASP6, CASP14, BCL2L2, XPA, TP53, BCL10, GPX1, MCL1, ATR, BCL2L10, ATG7, BECN1, BNIP1, HRK, MDM2, BCL2A1, BAG4, MUTYH, DCXR, CDC25A, OGG1, APAF1, SOD1, CASP4, AURKA, CASP3, GRB2, XIAP, BNIP3L, TNFRSF10B, BAG1, BIRC3, CDK2, CAT, ERCC1, BMI1, CASP10, GSTP1, BFAR
Column: main.nxml--Gene_name
Caption: our RT-qPCR analysis in response to Cu(Sal-Gly)(pheamine), the most specific compound against cancer cells (**Table 1**)  List of genes studied in the RT-qPCR array. Three housekeeping genes were used in each experiment and each gene was normalized to the average of housekeeping genes. Fold change was calculated as the fold increase compared to untreated controls. An average of two independent experiments (each done in duplicate) is shown on the Table. Standard (Std) errors represent deviations from the mean, and the p-values were calculated using paired samples t-test using SPSS 17.0 software. Only one gene, Harakiri, was found to be statistically significant above the cut-off value of 1.5 foldAkt1Akt2APAF1ATG7ATMATRAURKABAG1BAG3BAG4Bak1BaxBcl2BCL2A1BCL10BCL2L2BCL2L10BCLAF1Bcl-xLBECN1BFARBIRC2BIRC3BIRC4BIRC6BIRC8BidBikBimBMI1BNIP1BNIP2BNIP3BNIP3LCASP2CASP3CASP4CASP5CASP6CASP7CASP8CASP9CASP10CASP14CATCDC2CDC25ACDK2CDK4DCRDR4DR5ERCC1ERCC3FADDFas(TNFRSF6)GPX1GRB2GSTP1HRKLIG4MCL1MDM2MUTYHNFKB1/p50NoxaNox1Nox4OGG1PRDX1Puma(BBC3)P53RAD51RAD52RIPK2SIRT2SOD1TNFRSF11B(OPG)XPAXRCC5

Paper: PMC5194229
